Gene lists read by software from the paper's tables and supplementary files (Rummagene). Names were converted to human gene symbols, whatever the organism studied; row order is not kept.

Genes (47): H3-3A, PTGS2, PLOD2, PRKCA, CDK8, NF1, KIT, MAPK1, PTEN, HHIP, CDK4, JAK2, YAP1, ITGA10, IGF1R, GLI1, PPP2R2B, SMAD3, GLI2, STAT1, TP53, RICTOR, STAT3, FGFR2, MMP9, PTCH1, CCND1, SMAD4, PIK3CA, ATRX, MDM2, CDK6, MAP2K1, CLIC1, HEY2, STK11, MET, KRAS, MMP2, CCNE1, VGLL3, DOT1L, HES1, TSC1, RB1, HEY1, ING1
Column: fgene-14-1109491.nxml--Targeting_molecule
Caption: Ali et al., 2019; Zhou et al., 2018; Romeo et al., 2012 (Shown in **Table 1**)  The molecular landmark and potential pathways for sarcomagenesis of UPS/MFSTP53/ARF/MDM2 pathwayTP53ING1MDM2CDKN2A/CDKN2B (INK4A/ARF/INK4B)miR-223Skp2RB1/CDK4/INK4A/INK4B pathwayRB1CDK4Chromatin remodelling pathwayATRXH3F3ADOT1LRAS/MAPK pathwayKRASDICERBrafMETNF1MAP2K1PRKCAMAPK1FGFR2PI3K/Akt/mTOR pathwayPIK3CATSC1RICTORSTK11PTENITGA10PPP2R2BHSP90KITHIF-2αmiR-152IGF1RAkt2mTOR4BEPHedgehog and notch pathwayGLI1GLI2PTCH1HHIPHES1HEY1HEY2miR-199b-5pCell cycle pathwayCDK6CDK8CCNE1CCND1Hippo pathwayYAPTAZ (WWTR1)VGLL3NF-κB pathwayNF-κBTGFβ–YAP1–RHAMM pathwayHMMR/RHAMMTGFβR1TGFβ1SMAD3SMAD4FXOM1Hypoxia-related pathwaySTAT1HIF-1αPLOD2The urokinase-type plasminogen activation systemUPA/PLAUJAK-STAT pathwaySTAT3JAK2Wnt2/β-catenin pathwayDkk1CLIC1 signaling pathwayCLIC1Anchorage-independent growth, pro-inflammation pathwayTRIO-TERTCOX-2Epithelial mesenchymal transitionSnailMMP2MMP9

Paper: PMC9978151
